Source: Rummagene, which extracts columns of genes from supplementary tables. Genes are given as human symbols even where the study used another organism, and not in the table's order.

Genes (23): ALOX5, C3AR1, CCNA1, CD33, CD9, CD96, CRIP1, DENND3, FCER1G, HCK, IFI30, KYNU, LGALS1, LPAR6, LPXN, LY86, MNDA, MYO1F, NCF2, PDLIM1, S100A11, SH2D1A, TYROBP
Column: 13287_2021_2155_MOESM1_ESM.xlsx-Sheet1-Unnamed_1
Caption: of the Southwest Hospital, Army Medical University. Patient information is presented in supplementary Table S**1**  Additional file 1: Table S1. Patient characteristics in this study. Table S2. Primes for Chromatin Immunoprecipitation in this study. Table S3. The 23 genes were significantly upregulated in the MRD microarray

Paper: PMC7836575
